Paper: PMC12786322
Gene lists read by software from the paper's tables and supplementary files (Rummagene). Names were converted to human gene symbols, whatever the organism studied; row order is not kept.

Column: ijms-27-00173.nxml-Table_1-AOS_Type; ijms-27-00173.nxml-Table_2-AOS_Type
Genes (5): DLL4, DOCK6, EOGT, NOTCH1, RBPJ

Column: ijms-27-00173.nxml-Table_1-AOS_Causal_Gene; ijms-27-00173.nxml-Table_2-AOS_Causal_Gene
Genes (6): ARHGAP31, DLL4, DOCK6, EOGT, NOTCH1, RBPJ
